Source: Rummagene, which extracts columns of genes from supplementary tables. Genes are given as human symbols even where the study used another organism, and not in the table's order.

Genes (35): ABO, ADAMTS7, ANKS1A, APOB, BCAS3, CXCL12, EDNRA, FLT1, GUCY1A1, HDAC9, HHIPL1, IL6R, JCAD, KCNK5, KSR2, LDLR, LIPA, LPL, MIA3, MRAS, NOS3, PCSK9, PDGFD, PHACTR1, PLG, PLPP3, SH2B3, SMAD3, SMG6, SORT1, SWAP70, TRIB1, UBE2Z, WDR12, ZC3HC1
Column: 41598_2018_25460_MOESM1_ESM.docx-2-Known_locus
Caption: also unavailable (r2 ≥ 0.80) in IGAP (n = 3), were excluded from the analysis**1**  Supplementary Material

Genes (34): ABO, ADAMTS7, ANKS1A, APOB, BCAS3, CXCL12, EDNRA, FLT1, GUCY1A1, HDAC9, HHIPL1, IL6R, JCAD, KCNK5, LDLR, LIPA, LPL, MIA3, MRAS, NOS3, PCSK9, PDGFD, PHACTR1, PLG, PLPP3, SH2B3, SMAD3, SMG6, SORT1, SWAP70, TRIB1, UBE2Z, WDR12, ZC3HC1
Column: 41598_2018_25460_MOESM1_ESM.docx-8-Locus
Caption: also unavailable (r2 ≥ 0.80) in IGAP (n = 3), were excluded from the analysis**1**  Supplementary Material

Paper: PMC5940751
